Source: Rummagene, which extracts columns of genes from supplementary tables. Genes are given as human symbols even where the study used another organism, and not in the table's order.

Genes (6): AJAP1 LIN7A LPP PPP2CA CTNNA3 CTNNA2
Column: 12964_2026_3008_MOESM1_ESM.docx-0-Symbol_2

Genes (81): VASP ARHGEF12 ARHGEF2 TPM3 MAPK8 P2RX4 CD151 IQGAP1 CSK CDH1 PIK3CA CTNNB1 ARVCF LMO7 VCL TRIO BCAR1 CBL TRPV4 PARD3 ITGA3 RAC1 SHC1 TJP2 CGNL1 SSX2IP MYH9 EPB41 CTNNA1 JUP ADD1 GNA12 ARHGAP12 NECTIN1 SHROOM3 NF2 ABL1 FBLIM1 CEACAM1 KRIT1 FYN PSEN1 VEZT WASL DNMBP CSNK1E SDCBP CDC42 ABI1 SIPA1L3 PTPRJ ACTN4 CBLL1 PTPRT SVIL CASP3 PKP4 CCNG1 DLG5 ADAM9 CTNND1 TMOD1 FMN1 TRPC4 RACK1 DLG1 ROCK1 TMOD3 SDC1 CAMSAP3 FHOD1 EGFR ABI2 TPM1 ARHGAP35 ACTN1 PTPRM ERBIN PTK2B DYNC1H1 WASF2
Column: 12964_2026_3008_MOESM1_ESM.docx-2-Gene_Name; 12964_2026_3008_MOESM1_ESM.docx-4-Gene_Name

Genes (18): CDH1 WASL ACTN1 CTNNA1 BCAR1 JUP RAC1 CDC42 EGFR CBL DNMBP ABI2 TPM1 CSK ARVCF CTNND1 VCL ABI1
Column: 12964_2026_3008_MOESM1_ESM.docx-3-Node1

Genes (16): TPM3 CSK TRIO SHC1 CDH1 WASL EGFR ACTN4 RAC1 IQGAP1 JUP ABI2 RACK1 CTNNB1 VCL WASF2
Column: 12964_2026_3008_MOESM1_ESM.docx-3-Node2

Genes (36): PSEN1 ERBIN FYN CASP3 DLG5 TPM1 MAPK8 PIK3CA ABL1 ACTN1 PTPRJ IQGAP1 CBL CTNND1 ARHGEF12 NF2 PKP4 BCAR1 TPM3 PARD3 FHOD1 WASL ADD1 CDC42 RACK1 CBLL1 VASP ARHGAP12 PTPRM ABI1 DNMBP ACTN4 NECTIN1 MYH9 PTK2B CD151
Column: 12964_2026_3008_MOESM1_ESM.docx-3-Node1_1

Genes (28): MAPK8 GNA12 RACK1 WASF2 PTPRM ABL1 VCL CBL ROCK1 CTNNA1 CSK SDCBP FYN WASL ABI1 RAC1 CTNND1 TPM1 ACTN1 EGFR CDH1 ABI2 PTK2B CTNNB1 ITGA3 CDC42 TMOD1 PKP4
Column: 12964_2026_3008_MOESM1_ESM.docx-3-Node2_1

Genes (42): VASP CBLL1 CD151 LMO7 ARHGEF2 DYNC1H1 VEZT ARHGEF12 SDC1 CGNL1 PARD3 CSNK1E SIPA1L3 FHOD1 NF2 GNA12 SHROOM3 ARVCF MYH9 ADD1 TRPC4 TMOD3 CASP3 KRIT1 ITGA3 NECTIN1 TMOD1 TRPV4 DIAPH1 PTPRJ CAMSAP3 TRIO PTPRM SVIL EPB41 TJP2 DLG1 FMN1 SSX2IP ADAM9 FBLIM1 CEACAM1
Column: 12964_2026_3008_MOESM1_ESM.docx-3-Node1_2

Genes (26): CBL CTNNB1 ABI1 ERBIN EPB41 SHC1 TRPV4 PIK3CA FYN CTNNA1 CTNND1 TPM3 ROCK1 TPM1 RAC1 ADD1 CDH1 EGFR CDC42 SVIL TJP2 CGNL1 SDCBP ACTN1 VASP ACTN4
Column: 12964_2026_3008_MOESM1_ESM.docx-3-Node2_2

Paper: PMC13602480
